Paper: PMC8099424
Source: Rummagene, which extracts columns of genes from supplementary tables. Genes are given as human symbols even where the study used another organism, and not in the table's order.

Column: elife-56063-supp1.docx-0-Gene_Name
Caption: further curation to eliminate membrane-tethered molecules, we obtained a short list of 24 candidates (**Supplementary file 1**)  Top differentially expressed genes between HEK 293 and HBEC-5i.HEK 293 and HBEC-5i cell lines were pre-treated in serum-free medium as if they were being used to collect conditioned medium. Cells were lysed and RNA was collected for bulk RNA-sequencing (RNA-seq) analysis. Top differentially expressed genes were screened by protein size and using the Gene Ontology (GO) term extracellular space in order to identify candidates listed in this table
Genes (23): APOE APOL1 CCN2 CFB CLEC11A CTSB CTSZ DKK3 ECM1 FSTL1 GDF15 LGALS3BP LGALS9 METRNL PCOLCE PTX3 QSOX1 SERPINE1 SERPING1 SPARC TCN2 TFPI TGFBI

Column: elife-56063-supp1.docx-0-Ensembl_Gene_ID
Genes (21): APOE APOL1 CCN2 CLEC11A CTSB CTSZ DKK3 ECM1 FSTL1 GDF15 LGALS3BP LGALS9 PCOLCE PTX3 QSOX1 SERPINE1 SERPING1 SPARC TCN2 TFPI TGFBI
